Paper: PMC10709892 (part 2 of 2)
Gene lists read by software from the paper's tables and supplementary files (Rummagene). Names were converted to human gene symbols, whatever the organism studied; row order is not kept.

Column: 40659_2023_474_MOESM6_ESM.xlsx-801_genes-Gene_Symbol
Caption: general, the RNA-seq DEGs contained 3197 upregulated genes and 2204 downregulated genes (Additional file **6**)  Additional file 6: Table S5. Differentially expressed genes identified from RNA-seq
Genes (800): A1BG, ABAT, ABCA3, ABCB8, ABHD16A, ABHD17A, ABI3BP, ABL1, ABTB2, ABTB3, ACADS, ACP6, ACSF2, ACSM3, ACTR1B, ACY1, ADAMTS5, ADAMTS9, ADGRG1, ADRM1, ADSS1, AFAP1L2, AGPAT1, AGRN, AHDC1, AIF1L, AKAP8L, AKIRIN2, AKNA, ALAD, ALDOA, ALG12, ALKBH7, AMPD3, ANGPTL6, ANK3, ANKRD13B, ANKRD16, ANKRD34A, ANKRD37, ANKRD54, ANKRD9, AP1G2, AP2A1, AP2A2, AP3D1, APP, ARHGAP1, ARHGAP23, ARHGAP24, ARHGEF17, ARHGEF3, ARHGEF40, ARL2, ARMC5, ARRB2, ARRDC2, ASAP3, ASPSCR1, ATF4, ATG2A, ATOSB, ATOX1, ATP13A1, ATP5IF1, ATP5MC2, ATXN2L, AURKAIP1, AUTS2, B3GAT3, B4GALT1, B9D1, BAIAP2, BAIAP2L2, BBC3, BCAR1, BCAS3, BCL3, BCL6, BCL7C, BCL9L, BHLHE40, BICDL1, BICRA, BIN1, BLVRB, BMP1, BORCS8, BRAT1, BRD3, BRI3, BSCL2, C17orf100, C19orf33, C19orf81, C1QTNF6, C1orf159, C1orf53, C2CD2L, C2orf81, C5orf15, C6orf136, CABIN1, CACFD1, CACNB3, CALCOCO1, CAPNS1, CAPS, CARM1, CASKIN2, CASTOR1, CBLB, CBR1, CCDC159, CCDC24, CCDC3, CCDC71L, CD151, CD276, CD70, CD74, CD81, CD82, CDC42EP1, CDC42EP2, CDC42EP5, CDH11, CDH16, CDH6, CDK10, CDK18, CDK2AP2, CDKN1C, CDKN2B, CERCAM, CFAP206, CFAP410, CFL1, CHCHD6, CIC, CKB, CLCF1, CLDN14, CLDN3, CLEC11A, CMTM8, CNOT3, CNTN6, CNTNAP1, COL18A1, COL1A1, COL5A1, COL8A1, COMTD1, COPE, COQ8B, COX6A1, CPAMD8, CRAT, CREB3L1, CRIP2, CRTC2, CRY2, CSTB, CTDNEP1, CTDSP1, CTF1, CTNNBIP1, CTU1, CUEDC1, CUL7, CXXC5, CYSRT1, CYSTM1, CYTH2, DAD1, DAPK3, DBP, DDA1, DDB2, DDIT4, DDR1, DEAF1, DEDD2, DEXI, DGAT1, DGCR2, DHRS11, DHRS3, DLG4, DLGAP4, DLL1, DNAH5, DNAJB5, DNAJC22, DNAJC4, DNLZ, DNM2, DOK7, DUSP6, DUSP8, DXO, DYNLRB1, E4F1, EDN2, EFEMP2, EFNA3, EGR1, EGR2, EHD1, EIF4EBP1, ELL, ENDOG, ENO3, ENTREP1, EPB41L1, EPHA7, EPHB4, EPOR, EPS8L2, ERG28, ESPNL, ETHE1, EVA1B, EVA1C, EVI5L, FAAP20, FADS2, FAM117A, FAM162A, FAM222B, FAM234A, FAM3A, FAM43A, FASN, FBLIM1, FBRS, FBRSL1, FBXL12, FBXO17, FGF18, FGFRL1, FHL3, FIBP, FKBP10, FLYWCH2, FOSB, FOXS1, FRY, FSCN1, FSTL3, FUZ, FXYD2, G6PC3, G6PD, GABBR1, GALNT14, GAPDH, GAS7, GCHFR, GDPD1, GET3, GGN, GIPC1, GLB1, GLI2, GLIS2, GLIS3, GNAI2, GNAS, GNB2, GORASP2, GPA33, GPR108, GPR137, GPR173, GPRC5C, GPSM3, GPX1, GPX4, GRK2, GRN, GSK3A, GSN, GSTZ1, GXYLT2, H2BC4, HABP2, HCFC1R1, HDAC7, HDGFL2, HEXIM2, HGSNAT, HIP1R, HIVEP3, HM13, HMG20B, HOOK2, HOXA3, HOXB9, HOXC10, HOXC5, HS3ST1, HSD11B1L, HSPA12A, HSPB1, HSPB6, ID4, IFI27L2, IFI6, IFNGR2, IFT27, IGSF8, INAFM1, INF2, INPPL1, INTS6L, IRF1, IRF2BP1, IRF3, ISG20, ISOC2, ITPK1, ITSN1, IZUMO4, JUNB, JUND, JUP, KATNB1, KATNIP, KAZALD1, KCNMB4, KCNT2, KCP, KCTD11, KCTD16, KCTD21, KDM4B, KDM6B, KIAA0930, KIF12, KIFC2, KLC2, KLF13, KLF16, KMT5C, KRABD3, KRT19, KRTCAP2, LAD1, LAMA5, LAMB2, LAMTOR1, LAMTOR2, LARGE1, LDB1, LFNG, LGALS1, LGALS3, LGALS3BP, LIAT1, LMNTD2, LMO4, LOC728392, LOXL1, LOXL2, LPXN, LRIG3, LRP10, LRP3, LRRC27, LRRC32, LRRC75B, LRRN4, LSR, LTBP3, LZTS2, LZTS3, MACROH2A2, MAF, MAGED1, MAGED2, MAGEH1, MALT1, MAML3, MAMSTR, MAP1A, MAP2K7, MAP3K11, MAP3K12, MAP3K7CL, MAPK10, MARCHF9, MARCKSL1, MATCAP1, MBD3, MBD6, MED11, MED15, MED26, MEF2D, MEGF6, MELTF, MEN1, MEX3D, MFSD12, MGMT, MGRN1, MICALL1, MICOS13, MIDN, MINDY1, MINK1, MISP, MLF2, MLLT1, MLST8, MMP14, MMP24OS, MNT, MOB3C, MON1A, MOSPD3, MRC2, MRPL10, MRPL17, MRPL34, MRPL38, MRPS18A, MRPS6, MRTFA, MSRA, MUC1, MX1, MXD4, MXI1, MXRA7, MYADM, MYL5, MYLIP, MYO1D, MYPOP, NAA60, NAA80, NABP2, NADSYN1, NANOS3, NAPA, NAV1, NCOR2, NDRG2, NDRG4, NDUFS8, NDUFV3, NECTIN2, NEDD9, NEURL3, NFATC4, NFKB2, NFKBIA, NFKBID, NFKBIE, NHERF2, NIBAN2, NOL3, NOL4L, NPAS1, NR1D1, NRIP1, NTNG2, NUBP2, NUDT17, NUTF2, NXN, OCEL1, ORAI1, ORAI2, ORAI3, OSCAR, OVCA2, P3H1, PABPC1L, PACS1, PAK4, PBX1, PBX2, PBXIP1, PCDHGC3, PCIF1, PCSK4, PCYOX1L, PDGFRB, PDK2, PDLIM7, PDXK, PELI3, PEMT, PER1, PFKFB4, PGP, PHF1, PHF23, PHKG2, PHLDA3, PHLDB1, PHPT1, PIAS3, PIAS4, PIGP, PIK3IP1, PIK3R2, PIM1, PLA2G6, PLCD1, PLEKHB1, PLEKHG1, PLEKHG2, PLEKHG4, PLEKHG5, PLEKHH3, PLPP1, PLTP, PLXDC2, PLXNA1, PLXNB2, PMEPA1, PML, PNPLA6, POFUT2, POLD4, POLM, POLR2E, POLRMT, POU2F2, PPARGC1A, PPFIA3, PPL, PPP1R12C, PPP1R13L, PPP2R1A, PPP6R1, PRCC, PRDX5, PRICKLE2, PRICKLE3, PRKCZ, PRKD2, PRKRIP1, PRMT2, PRR14, PRR5L, PRRC2A, PRRT2, PRSS23, PSKH1, PSMB10, PSMD8, PSORS1C1, PTH1R, PTK2B, PTMS, PTOV1, PTPN23, PUSL1, QPCTL, RAB1B, RAB3A, RAB40C, RAB43, RAB5B, RABEP2, RAI1, RARG, RARRES1, RBPMS, RCAN1, RELB, RERE, RFX1, RFX2, RHBDD2, RHBDF2, RHOF, RHOG, RIN1, RIPOR1, RNASET2, RND1, RNF126, RNF215, RNF31, RNH1, RPL18A, RPL35, RPS11, RPS19BP1, RRAD, RRAS, RTKN, RUSC1, S100A10, S100A11, SALL2, SAMD11, SAMD4B, SAMTOR, SARS2, SCAF1, SCAMP3, SCD, SCNN1A, SDF2L1, SEC14L2, SEC31B, SELENOM, SELENOO, SEMA3B, SEMA4B, SEMA6C, SEPTIN9, SERPINH1, SERTAD3, SESN2, SH2B1, SH2D3A, SH3GL1, SH3GLB2, SH3PXD2A, SHANK2, SHARPIN, SHB, SHC1, SHISA4, SHISA5, SIPA1, SIRT2, SIX5, SLC16A13, SLC16A4, SLC16A5, SLC25A23, SLC25A37, SLC25A42, SLC27A1, SLC2A4RG, SLC39A13, SLC48A1, SLC67A1, SLC9A5, SLCO4C1, SMAD3, SMAD6, SMIM29, SMIM3, SMTNL2, SNAPC2, SNTA1, SORCS3, SOX12, SPAG4, SPAG7, SPATA7, SPATC1L, SPATS2, SPHK2, SPNS2, SPTBN4, SRC, SREBF1, SRF, SSBP2, SSBP3, SSBP4, SSC4D, SSC5D, SSNA1, ST6GALNAC4, STAP2, STARD10, STK11, STN1, STON1, STRA6, STX10, STX1B, SUFU, SULF2, SUMO3, SWSAP1, SYNPO, SYVN1, TAGLN2, TAPBP, TAX1BP3, TBC1D10A, TBC1D17, TCEA2, TCF3, TCF7, TCTN1, TEPSIN, TESK1, TFE3, TFEB, THAP8, THEMIS2, TIMP1, TLL2, TMCO6, TMEM115, TMEM141, TMEM184A, TMEM184B, TMEM39B, TMEM44, TMEM91, TMEM94, TMPRSS2, TNFAIP1, TNFAIP2, TNFRSF12A, TNFRSF19, TNFRSF6B, TNIK, TNIP1, TNRC18, TOM1, TPGS1, TPRA1, TRABD, TRAPPC6A, TRAPPC9, TRIB1, TRIM2, TRIOBP, TRIP10, TRPT1, TRPV1, TSC22D4, TSEN34, TSLIG3C, TSPAN9, TTYH3, TUBA1A, U2AF1L4, UBALD2, UBC, UBQLN4, UBXN6, UCKL1, UNC5B, UQCR11, USP11, VASP, VGLL4, VKORC1, VPS37C, VSIG10L, WBP1, WBP1L, WBP2, WDR13, WFS1, YBEY, YDJC, YIF1A, YJU2B, ZBTB12, ZBTB22, ZBTB4, ZBTB7A, ZBTB7B, ZBTB7C, ZCCHC24, ZDHHC24, ZFAND2B, ZFP36L1, ZFP41, ZFPM1, ZMIZ1, ZNF219, ZNF335, ZNF423, ZNF425, ZNF428, ZNF444, ZNF574, ZNF653, ZNF688, ZNF703, ZNF768, ZNF771, ZNF787, ZNF821, ZNF837, ZNF865, ZNRD2, ZP3, ZSWIM4, ZSWIM9

Column: 40659_2023_474_MOESM9_ESM.xlsx-upregulated_DEGs-Gene_Symbol
Caption: genes and 303 downregulated genes, in MX1-OE versus control group (Fig. 5B, Additional file **9**)  Additional file 9: Table S8. Differentially expressed genes identified from MX1-OE studies
Genes (841): ABAT, ABCA6, ABCA9, ACE2, ACHE, ACTA2, ACTG2, ADAM21, ADAM23, ADAM32, ADAMTS13, ADAMTS2, ADAMTSL2, ADCY10, ADCY5, ADGRF5, ADIRF, ADM, ADM2, ADRA1A, AK9, AKR1D1, ALDH1L2, ALDH8A1, ALDOB, ALOX12, ALOX5AP, ALS2CL, AMY2B, ANGPTL4, ANKRD1, ANKRD24, ANOS1, AOC2, AOC3, AP3B2, APBA1, APLP1, APOE, ARHGAP40, ARHGAP9, ARHGEF33, ARL14, ARL4D, ARPP21, ASS1, ATP10B, ATP1B4, ATP2C2, ATP5MF-PTCD1, ATP6V1G2, AURKC, AVIL, AVPI1, AXIN2, AZIN2, BACH2, BAMBI, BCL11A, BCL11B, BCL2A1, BCL6, BEAN1, BICDL1, BRSK1, BSN, BTG2, BTG4, C11orf71, C17orf113, C1S, C1orf162, C1orf54, C20orf203, C22orf23, C2orf66, C4BPB, C5AR2, C5orf46, C6orf58, C7, CA11, CACNB4, CALCOCO1, CALHM5, CAPN3, CARD14, CARF, CASP1, CASR, CASS4, CATSPERE, CATSPERZ, CBLN3, CBX4, CBX7, CCDC110, CCDC141, CCDC158, CCDC169, CCDC169-SOHLH2, CCDC180, CCDC188, CCDC194, CCDC30, CCDC39, CCDC62, CCDC85A, CCL24, CCN3, CCND2, CCNP, CD226, CD38, CD69, CD72, CDH10, CDH8, CDK5R1, CDKL2, CDKL3, CDKN1A, CEACAM1, CEBPB, CELF6, CFAP144, CFAP43, CFAP70, CFTR, CHAC1, CHD5, CHN2, CHRM3, CHRNE, CIART, CLEC20A, CLEC4A, CLEC4E, CLTRN, CMKLR2, CNN1, CNNM2, CNTN5, COL25A1, COL28A1, COL4A3, COL4A4, COLEC11, COXFA4L3, CP, CPEB1, CPEB3, CPO, CRB2, CREBRF, CRHR2, CRY2, CRYAB, CRYBG2, CRYM, CSMD3, CTAGE8, CTCFL, CTSK, CTSS, CUBN, CXCL2, CXCL5, CXCL8, CXCR6, CXXC4, CYP2A6, CYP2E1, CYP3A5, CYP7B1, DACH1, DAPP1, DCAF4L1, DCN, DCUN1D3, DDIT3, DDIT4, DENND2C, DGKI, DLGAP1, DMGDH, DNAH12, DNAH6, DNAH8, DNAI4, DNAJB9, DNHD1, DORIP1, DSC3, DTNA, DTX4, DUSP10, DUSP8, EBF4, EDA2R, EDN1, EEF1A2, EFCAB13, EFCAB5, EGR1, EHF, ELAVL2, ELFN1, ENPP6, EPPK1, ERN1, ERN2, ERVH48-1, ERVW-1, FABP12, FADS3, FAM110C, FAM227A, FAM228B, FAM9B, FBLL1, FBN1, FBXO32, FCGR1A, FCRL1, FGF7, FICD, FILIP1, FLRT2, FMO4, FNDC4, FNDC7, FOXA3, FOXD3, FOXL2NB, FRMPD4, FRY, FSIP2, FUT1, FYB1, GAB3, GABRR2, GADD45B, GALNTL6, GCM1, GCNA, GCSAM, GDF15, GDF6, GIPR, GJA9, GJB7, GLCCI1, GLIPR1, GLP2R, GNRHR, GOLGA6L22, GOLGA7B, GOLGA8G, GOLGA8J, GOLGA8N, GP1BA, GPC5, GPR132, GPR153, GPR155, GPR34, GPR35, GPR37, GPR37L1, GPR68, GPR87, GRAPL, GRHL3, GRIA3, GRIN2A, GRM8, GRTP1, GSDMB, GTF2IRD2, GYS2, H1-4, H2AC15, H2AC18, H2AC6, H2AC8, H2BC12, H2BC15, H2BC18, H2BC21, H2BC4, H2BC5, H2BC6, H2BC8, H3C4, H3C6, H4C15, H4C4, H4C5, H4C8, HAP1, HAPLN1, HAVCR2, HCN3, HCN4, HDAC9, HEATR9, HEPHL1, HES1, HID1, HLF, HMOX1, HMX3, HNF4A, HPX, HRH4, HRK, HS3ST5, HSD17B14, HSF4, HYDIN, ICAM5, IDUA, IER5, IGDCC4, IGFN1, IGIP, IGSF11, IGSF22, IKZF3, IL10RA, IL12RB2, IL1A, IL1B, IL20RB, IL33R, IL36R, IL6, IMPG2, INCA1, ING4, INHBE, INKA2, INPP5D, IP6K3, IPCEF1, IQUB, IRGQ, ITGA10, ITIH5, JAG2, JAM2, JPH1, JPH2, JUNB, KANSL1L, KCNC3, KCND1, KCNH8, KCNJ8, KCNQ4, KCNT2, KCP, KCTD16, KCTD4, KDM6B, KDM7A, KIF26B, KIF5A, KIF6, KLF15, KLF8, KLHDC1, KLHL24, KLHL28, KLK10, KLRD1, KRT17, KRT34, KRT40, KRTAP5-2, LARP6, LDAF1, LGR5, LGSN, LIMS2, LIN28B, LINGO2, LIPH, LMOD1, LOC100652777, LOC102723996, LOC102724200, LOC102724474, LOC102725191, LOC107984203, LOX, LRATD1, LRFN5, LRGUK, LRIT3, LRP1, LRP1B, LRRC3, LRRC32, LRRC39, LRRC4C, LRRC66, LRRN1, LSMEM1, LST1, LTA, LUM, LURAP1L, LYNX1, LZTS3, MAF, MAGI2, MAK, MAP1A, MAP6, MAPK8IP2, MARVELD3, MASP2, MAST4, MEFV, MEOX1, METRNL, MEX3B, MFAP5, MGAM, MGAM2, MGAT4A, MKX, MMP10, MMP25, MMRN2, MORN3, MOV10L1, MS4A10, MS4A2, MSC, MSS51, MSX2, MTURN, MUC19, MUC20, MX1, MXD1, MXI1, MYCT1, MYO15B, MYO16, MYOCD, MYRFL, N4BP2L1, NAALAD2, NATD1, NCAM1, NCAM2, NCF2, NCR3LG1, NEB, NECTIN4, NEFL, NEK10, NGF, NKAIN4, NKPD1, NLGN3, NLRC4, NLRP10, NOD2, NOVA1, NPAS3, NPHS1, NPPB, NPR3, NPTX1, NR6A1, NRCAM, NSG1, NSG2, NSUN7, NTF3, NTM, NTN1, NYAP2, ODAPH, OLFM3, OLR1, ONECUT2, OPN5, OR2B6, OR2H2, OR2L2, OR4F3, OR52N1, OR56A1, OR6C4, OR6J1, OR7A17, OR7D4, OSBP2, OVCH2, OVGP1, P2RX7, PAIP2B, PAPLN, PAPPA2, PARD6G, PARP15, PAX6, PBOV1, PCDH1, PCDH10, PCDH17, PCDHA10, PCDHA7, PCDHA9, PCDHB13, PCDHB14, PCDHB16, PCDHB9, PCDHGA1, PCDHGA2, PCDHGA4, PCDHGA7, PCDHGB3, PCSK6, PDE1A, PDE4B, PDE4C, PDE6C, PER1, PER3, PGPEP1, PHF24, PI15, PIANP, PIK3IP1, PIWIL4, PKD1L1, PKD1L2, PKD1L3, PLA1A, PLA2G4C, PLA2G4D, PLAG1, PLCB1, PLCD4, PLCG2, PLEKHG1, PLGLB1, PLSCR2, PLXNA4, PNPLA1, POLN, PPFIBP2, PPP1R10, PPP1R1C, PPP1R3C, PRDM1, PRICKLE4, PRKG1, PRKN, PRLR, PROX1, PROX2, PRPH2, PRSS37, PRUNE2, PSG4, PSG5, PTCHD4, PTGER4, PTGES3L, PTGS2, PTPRN, PTPRR, PWWP3B, PXDNL, QPCT, RAB3IL1, RAB6B, RAB9B, RALYL, RASA4, RASGEF1B, RASGRP1, RASGRP3, RASGRP4, RBM20, RDH12, RENBP, RETREG1, RFLNA, RGMB, RGS5, RHBDL2, RHD, RHEBL1, RIC3, RIMKLA, RIPOR2, RNASE13, RNF150, RNF227, RNF39, RNPC3, ROPN1L, RORA, RRAD, RRAGD, SAA2, SAMSN1, SATB1, SAXO4, SBSN, SCG5, SCIMP, SCN11A, SCN3B, SCN8A, SCUBE2, SDHAF4, SEC14L6, SEC31B, SELPLG, SERINC4, SERPINA10, SERPINB2, SERPINE1, SERPINE3, SERPINF2, SERTAD3, SESN2, SETDB2, SEZ6L2, SH3BGR, SHANK1, SHC4, SIGLEC14, SIRT4, SLC10A5, SLC13A3, SLC14A2, SLC16A12, SLC1A3, SLC22A15, SLC22A25, SLC23A1, SLC23A3, SLC26A7, SLC28A3, SLC36A2, SLC44A5, SLC4A5, SLC6A15, SLC6A9, SLC9C1, SLCO1A2, SLFN5, SLITRK4, SMCO3, SMIM31, SMIM38, SMPDL3B, SNCA, SNORC, SNX32, SOWAHB, SOX11, SOX5, SOX6, SP8, SPATA1, SPATA18, SPATA25, SPATA31F1, SPATA6L, SPDYA, SPDYE1, SPINK1, SPMAP2, SPOCK2, SPON2, SPRY1, SRD5A2, SRGAP3, SSC4D, SST, ST20-MTHFS, ST8SIA1, STARD5, STX1B, STXBP6, SULF2, SULT1C2, SULT1C4, SV2C, SWT1, SYNGAP1, SYT2, TAC1, TAF7L, TAGAP, TAGLN, TAL1, TAS2R4, TAS2R5, TBX19, TCIM, TCP11L2, TENM1, TEX22, TFEC, TG, THAP2, THBD, TIGD7, TIMP3, TJP3, TMC8, TMEM140, TMEM170B, TMEM178A, TMEM200C, TMEM204, TMEM217, TMEM225B, TMEM232, TMEM236, TMEM269, TMEM59L, TMEM86A, TMOD2, TNFRSF10D, TNFSF15, TNFSF4, TNIP3, TNXB, TP53INP1, TP53INP2, TRAPPC3L, TRIM36, TRIM49D1, TRIM69, TRPV3, TSGA10, TSLP, TSNARE1, TSSK3, TSSK4, TTC22, TTC29, TTC34, TTLL3, TTLL7, TUBA1A, TUBB4A, TYRP1, UBAP1L, UBN2, UCP1, UCP3, ULBP1, UPP2, USP44, USP49, USP51, USP6, UST, UTS2, VAMP1, VAMP2, VIP, VN1R1, VNN1, VWCE, WNK3, WNT8B, WSB1, XK, XKR4, YPEL2, YPEL3, YPEL4, ZBTB34, ZBTB43, ZBTB46, ZC3H11D, ZC3H12B, ZDHHC15, ZFP3, ZFP37, ZMAT1, ZMYND15, ZNF117, ZNF121, ZNF177, ZNF20, ZNF223, ZNF253, ZNF284, ZNF385C, ZNF396, ZNF404, ZNF415, ZNF433, ZNF439, ZNF442, ZNF461, ZNF471, ZNF491, ZNF521, ZNF540, ZNF546, ZNF547, ZNF563, ZNF567, ZNF571, ZNF578, ZNF585A, ZNF594, ZNF596, ZNF610, ZNF625, ZNF626, ZNF662, ZNF665, ZNF667, ZNF682, ZNF699, ZNF704, ZNF763, ZNF793, ZNF804A, ZNF846, ZNF862, ZPLD1

Column: 40659_2023_474_MOESM9_ESM.xlsx-downregulated_DEGs-Gene_Symbol
Caption: genes and 303 downregulated genes, in MX1-OE versus control group (Fig. 5B, Additional file **9**)  Additional file 9: Table S8. Differentially expressed genes identified from MX1-OE studies
Genes (302): ABCG2, ADD2, ADORA1, AGAP2, ALYREF, ANKRD2, ANLN, APOBEC3B, ARG2, ARHGAP11A, ARHGAP11B, ASF1B, ASIC2, ASPM, ATOH8, ATP8B3, AURKA, AURKB, BARD1, BIRC5, BLM, BORA, BUB1, BUB1B, BUB1B-PAK6, C1R, CA2, CADPS2, CBR3, CCDC150, CCNA2, CCNB1, CCNB2, CCNF, CDC20, CDC25A, CDC25B, CDC25C, CDC45, CDC6, CDCA2, CDCA3, CDCA5, CDCA7, CDCA8, CDK1, CDKN2C, CDKN3, CDT1, CENPA, CENPE, CENPF, CENPM, CENPO, CENPU, CENPV, CEP128, CEP131, CEP55, CHAF1A, CHTF18, CIT, CKAP2L, CKS1B, CLSPN, CRHBP, CRYBG1, CYP1A1, DCAF12L1, DDIAS, DEPDC1, DEPDC1B, DHRS13, DLGAP5, DNMT1, DTL, DTYMK, DYNC2I2, E2F1, E2F2, E2F8, EBP, ERCC6L, ESCO2, ESPL1, EXO1, FADS2, FAM111B, FAM209B, FANCA, FANCD2, FANCG, FANCI, FASN, FBL, FBXO43, FEN1, FGB, FGFR4, FIRRM, FOXG1, FOXM1, FOXS1, GCHFR, GINS2, GINS4, GMNN, GOLGA8F, GPAT3, GTSE1, H1-10, H2AX, H3C13, HAS3, HASPIN, HAUS7, HIRIP3, HJURP, HMGB2, HMGN2, HMMR, HPDL, HROB, IFI27, IFNL1, IFNL2, IFNL3, IMPA2, INCENP, IQGAP3, IRX2, ITPRIPL1, KCNIP1, KHK, KIF11, KIF14, KIF15, KIF18B, KIF20A, KIF20B, KIF22, KIF23, KIF24, KIF2C, KIF4A, KIFC1, KIRREL3, KNL1, KRT80, L1TD1, LHX1, LIG1, LMNB1, LMNB2, LOC100653049, LOC112694756, LRFN1, LRRC45, MAB21L2, MAP2K6, MCM10, MCM2, MCM3, MCM4, MCM5, MCM6, MCM7, MDK, MELK, MGAT5B, MKI67, MND1, MNS1, MPZL2, MT1M, MYBL2, NCAPD2, NCAPD3, NCAPG, NCAPG2, NCAPH, NCAPH2, NDC1, NDC80, NEIL3, NEK2, NME1-NME2, NOC4L, NPPC, NRM, NUDT1, NUF2, NUP210, NUSAP1, OIP5, ORC1, P2RY6, PASK, PBK, PCLAF, PDGFRB, PFAS, PHF19, PIF1, PIMREG, PKMYT1, PKN3, PKP3, PLCH2, PLK1, PLK4, POC1A, POLA1, POLA2, POLD1, POLE, POLE2, POLQ, POTEI, PRC1, PRIM1, PRR22, PSRC1, PTTG1, PWP2, RACGAP1, RAD51AP1, RAD54L, RASSF5, RBPMS2, RECQL4, REP15, RFC4, RNASEH2A, RRM2, RTL9, RUMY3, SACK1D, SAMD11, SAPCD2, SARS2, SCARA3, SCD, SCG2, SECTM1, SEMA6B, SFN, SGK2, SGO1, SGO2, SHCBP1, SHMT1, SIVA1, SKA1, SKA3, SLC15A3, SLC37A4, SLC6A6, SLFN11, SMC4, SMO, SPAG5, SPC24, SPC25, SREBF1, SSRP1, ST8SIA6, SYNE2, TACC3, TCF19, TEAD4, TECR, TEDC1, TEDC2, TICRR, TIMELESS, TK1, TMEM200B, TMEM26, TMEM37, TMEM97, TMPO, TMSB15A, TNS2, TOP2A, TPX2, TRAIP, TROAP, TTK, TYMS, UBE2C, UHRF1, UNC5C, UNC5D, VAV3, WDR62, WDR76, WT1, ZNF488, ZNF511, ZNF732, ZWINT
